Paper: PMC4982115
Gene lists read by software from the paper's tables and supplementary files (Rummagene). Names were converted to human gene symbols, whatever the organism studied; row order is not kept.

Column: 12864_2016_2960_MOESM3_ESM.xlsx-Table_S3-symbol
Genes (163): RTBDN ZAN SOX11 GGT7 SPEF1 TOGARAM2 CFAP65 ARHGDIG GNG13 B3GNT7 SVOPL ATOH7 SAXO2 LCN1 LCN15 DRC12 CIBAR2 KCNH4 CNGA4 TMPRSS6 RSPH4A CLDN9 TLX1 ALDH3A1 GPX6 CCDC33 GLYATL3 NR2E1 PANX3 NPBWR1 CNGB1 SCN9A MMD2 PLPPR3 CCDC157 CLIC6 TMEM200C PTH2 IBSP EYA1 CNGA2 ADGRD2 SDR42E2 NOS2 SEC14L2 SEC14L3 OTX2 ERN2 FLRT1 TAAR5 LACRT B4GALNT3 NEUROD4 DNAJB13 ASCL3 COL22A1 STOML3 C6orf58 KCNK10 MAB21L1 IFITM5 SCGB1C1 LRGUK NPBWR2 C8orf34 GP2 PRSS33 RAB26 NHLH1 KCNRG COL7A1 RSPH9 MUC5B TMEM190 RTP1 ANKDD1B DMBT1 GK5 ALX4 FGF20 KCNH3 BHLHA15 FOXJ1 RLBP1 CIMIP5 CSN3 GNG8 INSM1 SP7 BPIFB4 PRSS36 NRN1L CELF3 BACC1 LINGO2 RTP2 FZD9 BGLAP COL10A1 ANO2 TAC4 PCDHA13 KRT40 BARX1 CYP2A13 DMRT3 OTOG NWD1 GAL3ST2 PCDH8 VWA3A NPFFR1 MATN4 PDIA2 SLC25A35 LRRTM1 FOXD4L5 UCN3 ALX3 BTBD17 SLC38A8 NEUROG1 FSTL5 DMP1 BPIFB3 FEZF1 CTXN1 BPIFA1 VMO1 LHX2 DZIP1L C7orf57 TRIM66 NHLH2 COL11A1 CFAP95 EFR3B PCP4L1 TRIM43 HDC OMP GADL1 ACSM4 SLC7A3 CDCP2 BPIFB6 ILDR1 TMEM212 GPR151 DCX UNCX RGR CCDC40 AVP CNMD UGT2A2 PCDHB1 DPYSL5 GCNT7 CES3 CHST8 KIRREL2 RD3

Column: 12864_2016_2960_MOESM3_ESM.xlsx-Table_S4-symbol
Genes (33): FEZF1 CYP2A13 RTP2 CNGA2 NR2E1 FOXJ1 TAAR5 STOML3 DCX OMP ALDH3A1 GPX6 AVP HDC LHX2 TAC4 LCN1 INSM1 DPYSL5 NEUROG1 RTP1 OTX2 CNGB1 DMRT3 KIRREL2 NOS2 BPIFA1 CNGA4 GNG13 UGT2A2 EYA1 ANO2 SCN9A

Column: 12864_2016_2960_MOESM3_ESM.xlsx-Table_S5-symbol1
Genes (130): GLYATL3 SCGB1C1 PRSS33 PTH2 RSPH4A TLX1 FGF20 RTBDN BGLAP SP7 CELF3 C7orf57 RD3 GAL3ST2 MAB21L1 GCNT7 COL10A1 GP2 CNMD OTOG C6orf58 C8orf34 PCDHB1 ASCL3 VWA3A PCDH8 NEUROD4 BHLHA15 DMBT1 FLRT1 ALX4 GGT7 ADGRD2 NHLH1 VMO1 ATOH7 NWD1 BARX1 RLBP1 PLPPR3 FOXD4L5 PANX3 CDCP2 COL22A1 DMP1 RSPH9 ARHGDIG SDR42E2 CHST8 KCNRG NPBWR2 B4GALNT3 SLC38A8 NRN1L FSTL5 UCN3 SVOPL SLC7A3 CIMIP5 KCNK10 LRGUK TRIM43 TMPRSS6 SOX11 PDIA2 GADL1 NPBWR1 NPFFR1 CCDC33 NHLH2 CCDC40 DRC12 IBSP ERN2 IFITM5 CSN3 CLIC6 ZAN KCNH4 KRT40 BPIFB3 LACRT MMD2 ALX3 RGR KCNH3 ANKDD1B BACC1 CCDC157 PRSS36 UNCX BTBD17 FZD9 DZIP1L CIBAR2 TMEM200C MATN4 DNAJB13 B3GNT7 CFAP95 PCP4L1 RAB26 BPIFB4 COL7A1 TMEM212 TOGARAM2 GK5 SLC25A35 PCDHA13 TRIM66 SEC14L2 LRRTM1 SEC14L3 TMEM190 BPIFB6 COL11A1 LCN15 CES3 ACSM4 GPR151 SPEF1 CFAP65 GNG8 MUC5B CLDN9 CTXN1 LINGO2 EFR3B SAXO2 ILDR1

Column: 12864_2016_2960_MOESM7_ESM.xlsx-Sheet1-symbol
Genes (50): CYP2A13 AVP LHX2 SCGB1C1 NHLH1 ANO2 LINGO2 NPFFR1 PTH2 CLIC6 BPIFB3 GNG13 SP7 GGT7 OMP CNGA2 BPIFB6 SPEF1 OTX2 UGT2A2 NOS2 BPIFB4 SVOPL SLC7A3 SEC14L3 KCNH4 UCN3 EFR3B SLC38A8 UNCX LCN1 GPX6 SEC14L2 CHST8 CNGA4 KCNK10 RTP1 NPBWR1 KCNH3 ASCL3 BPIFA1 SLC25A35 LCN15 VMO1 TAAR5 RTP2 CNGB1 NPBWR2 MATN4 TAC4

Column: 12864_2016_2960_MOESM2_ESM.xlsx-Sheet3-symbol
Genes (103): LGALS7B SLC5A8 SYT8 CXCL17 DUOX1 PGAM4 ANXA8 CDHR4 SIX2 ITPRID1 BICDL2 HTR3E STATH KRT5 MUC5AC SIX3 FAT2 PRSS22 VWA2 HS3ST6 PADI1 ANKUB1 CFAP157 SP8 CFAP73 LYPD2 CD207 MAPK15 ADAM28 MANSC4 CYP26A1 SULT1E1 ADH7 DNAH5 ODAM CYP2F1 LGALS7 CCDC190 CD164L2 SLC6A20 SLC28A3 SLC6A14 ELF5 CCDC78 CAPN13 TMPRSS5 OTX1 CYP2S1 GRHL1 PSCA ATP13A5 FUT2 CEL ATP6V1C2 LRRC26 PAX9 CHST6 TMPRSS11D SACK1E LHFPL7 KRT4 DYNLT4 LRRC10B ZG16B MMP10 DEGS2 RNF224 ALOX15 DRD2 MUC16 DMRTA2 SLC13A2 TCN1 DKK4 DLX5 MAB21L4 AQP5 PLEKHG7 SERPINB13 SOX21 WDR38 CYP2W1 DUOXA1 NOX5 FRMPD2 TP73 GBP6 CRACR2B CFAP100 TMEM184A ABCA13 CD200R1L RAET1L CCDC17 UMODL1 C11orf16 KRT74 CAPS WNT7B MUC4 DLEC1 SERPINB3 CIMAP1A
